Paper: PMC13675190
Gene lists read by software from the paper's tables and supplementary files (Rummagene). Names were converted to human gene symbols, whatever the organism studied; row order is not kept.

Column: 41416_2026_3563_MOESM1_ESM.docx-5-Gene_Name
Genes (7): LCK, CD38, PTPRC, MBP, MND1, ICAM2, SYK

Column: 41416_2026_3563_MOESM1_ESM.docx-6-Gene; 41416_2026_3563_MOESM1_ESM.docx-6-Forward
Genes (13): ICAM2, CDK7, PTPRC, BIRC5, MED1, CDK13, BRD4, EP300, MBP, CDK12, GAPDH, MND1, LCK
